Gene lists read by software from the paper's tables and supplementary files (Rummagene). Names were converted to human gene symbols, whatever the organism studied; row order is not kept.

Genes (2456): AAGAB, AAK1, ABCA3, ABCA6, ABCC4, ABCD2, ABHD12, ABHD16A, ABHD17A, ABHD17B, ABHD4, ABHD5, ABHD6, ABI1, ABI2, ABI3, ABTB2, ACAA2, ACAP3, ACAT2, ACO2, ACOT8, ACOT9, ACSF2, ACSL1, ACSL3, ACSL4, ACTA2, ACTB, ACTG1, ACTR1A, ACVR1, ACVR1C, ADAM15, ADAP1, ADAP2, ADAT1, ADCY4, ADCY9, ADGRB2, ADGRE2, ADGRE3, ADGRE5, ADGRG5, ADGRL2, ADHFE1, ADI1, ADK, ADNP2, ADRB2, ADSS2, AFG2A, AFG2B, AFG3L2, AFMID, AGAP3, AGBL3, AGFG2, AGTPBP1, AHCTF1, AHI1, AHNAK, AICDA, AIF1, AIFM2, AIM2, AIMP2, AIRE, AK1, AK8, AKAP1, AKAP13, AKAP8, AKR1B1, AKT1, AKT2, AKT3, ALCAM, ALDH18A1, ALDH2, ALDH3A2, ALDOA, ALG2, ALKBH5, AMPD2, AMPD3, AMZ2, ANK2, ANK3, ANKH, ANKLE1, ANKMY1, ANKMY2, ANKRD11, ANKRD13A, ANKRD20A1, ANKRD36, ANKRD36B, ANKRD36C, ANKRD42, ANKRD52, ANKRD6, ANKRD9, ANO8, ANP32E, ANPEP, ANXA2, ANXA4, ANXA5, ANXA7, AP2A1, AP2B1, AP2S1, AP3D1, AP3S1, APAF1, APBB1IP, APC2, APMAP, APOL1, ARAF, AREL1, ARF6, ARFGAP3, ARFGEF1, ARHGAP11B, ARHGAP18, ARHGAP21, ARHGAP25, ARHGAP27, ARHGAP31, ARHGAP42, ARHGAP6, ARHGDIA, ARHGEF10, ARHGEF12, ARHGEF5, ARID3A, ARID3B, ARID5A, ARID5B, ARIH1, ARL16, ARL3, ARL4C, ARL4D, ARL5A, ARL8A, ARMC10, ARMC2, ARMCX3, ARPC1B, ARPC2, ARPC3, ARPC5L, ARPP19, ARRB2, ARSA, ASAH1, ASAP1, ASB2, ASCL2, ASL, ASPH, ASPNAT, ASPSCR1, ASTL, ASXL1, ATAD2B, ATAD3A, ATAD3B, ATAD3C, ATE1, ATF2, ATF3, ATG10, ATG12, ATG16L1, ATG2A, ATG3, ATG4A, ATG7, ATG9A, ATN1, ATOSB, ATP13A3, ATP1A1, ATP1A3, ATP1B1, ATP1B3, ATP2A1, ATP2B1, ATP2B4, ATP6AP1, ATP6V0B, ATP6V0D1, ATP6V0E1, ATP8B4, ATPSCKMT, ATXN1, ATXN7, ATXN7L3, AUH, AURKB, AVPI1, B3GNT7, B4GALT1, B4GALT2, B4GALT4, B4GALT5, B4GALT6, B9D1, BABAM2, BACE2, BAG3, BAIAP3, BARD1, BATF, BBC3, BCAR3, BCAS1, BCAT1, BCL11B, BCL2A1, BCL2L2-PABPN1, BCL6, BCL7C, BCL9L, BCO2, BCORL1, BFSP2, BHLHE40, BHLHE41, BICRAL, BID, BLK, BLMH, BLTP2, BLVRA, BLVRB, BMAL1, BMF, BMP1, BMP6, BMP8A, BMP8B, BMPR1A, BMPR2, BNIP1, BOC, BOK, BOLA2-SMG1P6, BOLA2B, BOP1, BORCS5, BRF1, BRIP1, BRSK2, BSG, BTBD9, BTD, BTG3, BTN3A1, BTNL2, BUD23, C11orf24, C15orf61, C17orf67, C1RL, C1S, C1orf216, C2CD2L, C3orf18, C3orf62, C4A, C5orf58, CA8, CABIN1, CABP4, CACNA1A, CACNA1D, CACNA1E, CACNB1, CACNB3, CACNB4, CALCOCO1, CALD1, CALHM2, CALM1, CAMK4, CAMKK2, CAMKMT, CAMSAP2, CAMTA2, CAND2, CAPN1, CAPN15, CAPN2, CAPNS1, CAPZA1, CAPZB, CARD11, CARM1, CARMIL3, CARNS1, CASP8, CASP9, CASS4, CATSPERG, CBFA2T3, CBLB, CBX4, CBX8, CC2D1A, CC2D1B, CCDC102A, CCDC107, CCDC12, CCDC120, CCDC136, CCDC146, CCDC157, CCDC187, CCDC188, CCDC192, CCDC47, CCDC50, CCDC88A, CCDC9, CCDC92, CCDC9B, CCNB1IP1, CCNG2, CCNP, CCSAP, CCSER2, CD151, CD164, CD19, CD200R1, CD226, CD247, CD274, CD2BP2, CD300C, CD300E, CD47, CD58, CD63, CD70, CD72, CD74, CD80, CD82, CD86, CD99, CD99L2, CDADC1, CDC123, CDC27, CDC34, CDC37, CDC42BPB, CDC42EP3, CDCA4, CDCA7, CDH23, CDH24, CDHR1, CDHR2, CDHR5, CDIN1, CDK14, CDK2AP1, CDK2AP2, CDK4, CDKN2D, CDS2, CDV3, CDYL2, CELA2B, CELF2, CELSR2, CELSR3, CEMIP2, CENATAC, CENPE, CEP104, CEP170B, CEP57L1, CEP70, CEP83, CEP85, CES4A, CFAP161, CFAP20DC, CFAP36, CFLAR, CHAF1A, CHD4, CHFR, CHIT1, CHKA, CHLSN, CHMP1A, CHN2, CHODL, CHORDC1, CHP1, CHPF, CHRFAM7A, CHRNA7, CHRNE, CHST10, CHST15, CHST6, CHST7, CHUK, CIB1, CIC, CISD2, CISD3, CKAP5, CLASP2, CLCN5, CLDND1, CLEC16A, CLEC2D, CLIC1, CLIP1, CLIP2, CLIP4, CLN8, CLOCK, CLPTM1L, CLSTN1, CLSTN3, CLTB, CLUH, CMC2, CMIP, CMTM3, CMTM6, CNFN, CNIH1, CNIH2, CNPY3, CNTLN, CNTNAP3, CNTNAP3B, COA7, COG7, COL18A1, COL23A1, COL4A4, COMMD10, COMMD4, COMMD7, COMTD1, COPA, COPE, COPS4, COPS7A, COPZ2, COQ10A, COQ2, CORO1A, CORO1B, CORO1C, COTL1, CPEB2, CPEB3, CPEB4, CPED1, CPPED1, CPQ, CPT1A, CPTP, CREB3, CREB5, CREG1, CREM, CRIP1, CRPPA, CRTC3, CRY2, CRYGS, CRYL1, CS, CSGALNACT1, CSGALNACT2, CSK, CSNK1A1, CSNK2B, CSRNP2, CSRP1, CST7, CSTPP1, CTBP1, CTBP2, CTDP1, CTDSP1, CTH, CTLA4, CTNNA1, CTPS1, CTR9, CTSA, CTSB, CTSC, CTSW, CTSZ, CUL4A, CXCR3, CYB5R2, CYB5R3, CYBA, CYBC1, CYFIP1, CYRIA, CYRIB, CYSTM1, CYTH4, DAAM1, DAG1, DAP, DAPK2, DAPP1, DBF4, DBNL, DCPH1, DCPS, DCST2, DCTD, DCTN1, DCTN2, DCTN3, DCTN4, DCTN5, DCUN1D2, DDAH2, DDX21, DDX41, DEAF1, DECR1, DEDD2, DELE1, DENND1B, DENND2A, DENND3, DENND4B, DEPDC5, DERA, DESI1, DFFB, DGAT2, DGCR8, DGKE, DGKG, DGKH, DGKZ, DHCR24, DHDDS, DHRS9, DHX8, DIAPH1, DISP2, DLG4, DLL1, DLST, DMPK, DMWD, DMXL2, DNAAF2, DNAH1, DNAH3, DNAH8, DNAI7, DNAJB11, DNAJB12, DNAJB6, DNAJC1, DNAJC17, DNAJC5, DNAJC5B, DNM1L, DNM3, DNMBP, DNMT1, DNMT3A, DOCK10, DOCK11, DOCK2, DOCK4, DOK1, DOK3, DOK7, DONSON, DOP1A, DOT1L, DPF2, DPP4, DPP9, DPYSL2, DRAM1, DRC9, DST, DSTN, DTD1, DTNB, DTX1, DTX2, DTX3, DUS2, DUSP14, DUSP15, DUSP16, DUSP2, DUSP4, DUSP8, DVL1, DYNC1H1, DYNC1LI2, DYNC2I2, DYNLL1, DYNLT1, DZANK1, E2F1, E2F3, E2F7, EBF1, EBI3, ECD, ECE1, ECHS1, ECPAS, EDN1, EDRF1, EEA1, EED, EEPD1, EFCAB8, EFHD2, EHBP1L1, EHD1, EHD3, EIF4A3, EIF4E, EIF4E2, EIF4EBP2, EIF4H, ELF4, ELL2, ELOF1, ELOVL1, EMD, EMP3, ENC1, ENDOG, ENOSF1, ENTPD1, EOGT, EOLA1, EOLA2, EPB41L4A, EPN1, EPN2, EPOP, EPOR, EPS8, EPS8L1, ERC1, ERCC1, ERCC6, ERN1, ERO1B, ESR1, ESRRA, ESS2, ESYT2, ETF1, ETNK1, ETV3, ETV5, ETV6, EVC2, EVI5, EXOC3, EXT1, EXTL2, EYA2, EZR, FA2H, FADS2, FAF1, FAIM, FAM110A, FAM149A, FAM167A, FAM168A, FAM168B, FAM177A1, FAM185A, FAM20C, FAM219B, FAM228B, FAM43A, FAM50A, FAM53C, FAM89B, FANCC, FARP2, FAS, FASN, FAT2, FBRSL1, FBXL18, FBXO10, FBXO31, FBXO32, FBXO41, FBXO7, FBXW2, FBXW7, FCGR2A, FCGR2B, FCHO1, FCRL2, FCRL3, FCRL4, FCRL5, FCRLA, FCRLB, FDPS, FEM1C, FERMT3, FES, FGD2, FGD4, FGD6, FGF22, FGFBP2, FGFR1, FGR, FHIT, FHL1, FHOD1, FKBP8, FLACC1, FLII, FLNA, FLNB, FLOT1, FMNL1, FMNL2, FN3K, FNBP1, FNDC5, FOSL2, FOXF1, FOXK2, FOXO3, FOXP4, FRMD5, FRMD8, FRMPD3, FRRS1, FSCN2, FUCA1, FUCA2, FUS, FUT8, FZD3, FZD8, G3BP2, G6PC3, GABARAPL1, GAK, GALK1, GALNT1, GALNT10, GALNT11, GALNT3, GALNTL6, GAPDH, GAREM2, GAS7, GATM, GBA1, GBE1, GBF1, GCHFR, GDA, GDAP2, GDI1, GDI2, GDPD5, GDPGP1, GEM, GET3, GFOD1, GGA2, GGA3, GGACT, GGT1, GINS3, GIPC1, GIPR, GLE1, GLI1, GLIPR2, GLMP, GLRX2, GLRX3, GLS, GLTP, GLYR1, GMIP, GMNN, GMPPB, GNAI2, GNAI3, GNB2, GNGT2, GNL1, GNMT, GNPTG, GOLGA2, GOLGA3, GOLGA8H, GOLGA8K, GOLGA8M, GOLGA8O, GOLGA8Q, GOLGA8R, GOLGA8S, GOLGA8T, GOLIM4, GOLPH3, GORASP1, GPAT2, GPATCH2, GPCPD1, GPD2, GPHN, GPI, GPR137B, GPR55, GPRIN1, GRAMD1B, GRAMD2B, GRAP, GRAPL, GRB2, GREB1L, GRIK1, GRIK4, GRIN2C, GRIN2D, GRK3, GRK4, GRN, GSDME, GSE1, GSN, GSPT1, GSS, GTF2E2, GTF3C6, GTSF1L, GUK1, GXYLT1, GYG1, GYS1, GZF1, GZMM, H2AZ1, H2AZ2, HAAO, HABP4, HAGH, HAUS8, HCK, HCN2, HCST, HDAC3, HDAC8, HEATR1, HECTD3, HEG1, HERC4, HERPUD2, HES4, HEXB, HEXIM1, HIC1, HINT3, HIPK2, HIVEP1, HIVEP3, HK1, HLA-DQA2, HLCS, HMGCR, HMGN3, HMOX1, HNRNPA3, HOOK3, HORMAD1, HOXB7, HOXC4, HPS1, HS3ST3A1, HS3ST3B1, HSD17B14, HSF1, HSF4, HSP90AA1, HSPA1A, HSPA1B, HSPA9, HSPB1, HSPBP1, HSPD1, HSPG2, HTT, HYI, IBA57, ICA1L, ICAM1, ICMT, ID3, IDH3G, IDI1, IDS, IDUA, IFFO1, IFI27L2, IFNAR2, IFNLR1, IFT25, IFT54, IGF2BP3, IGF2R, IKBKG, IKZF5, IL10, IL10RA, IL10RB, IL12RB1, IL12RB2, IL18BP, IL2RB, IL6R, IL7, ILDR1, ILKAP, IMPA2, IMPDH1, INAFM2, INKA1, INKA2, INPP4A, INPP5F, INPPL1, INSL6, INTS6L, INTS7, IPO13, IPPK, IQCE, IQCN, IQGAP2, IQGAP3, IQSEC1, IRAG2, IRF2BP2, ISCA1, ISCU, ISG20L2, ITCH, ITFG1, ITGAD, ITGAL, ITGAM, ITGAV, ITGAX, ITGB1, ITGB2, ITGB7, ITPK1, ITPR2, ITPRIPL1, ITSN2, IVD, IVNS1ABP, JAG2, JAKMIP1, JAKMIP3, JAZF1, JDP2, JHY, JMJD6, JOSD1, JOSD2, JPT1, JRK, JSRP1, KATNIP, KBTBD8, KCNC3, KCNH4, KCNJ11, KCNJ3, KCNK6, KCNMA1, KCNMB3, KCNN2, KCNN3, KCNN4, KCP, KCTD10, KCTD12, KCTD7, KDM2B, KDM4B, KEAP1, KIAA0513, KIAA0930, KIAA2013, KIF11, KIF13B, KIF1B, KIF1C, KIF20B, KIF21A, KIF21B, KIF22, KIF3B, KIFAP3, KIFC2, KLC1, KLF16, KLF3, KLHDC4, KLHL11, KLHL17, KLHL18, KLHL2, KLHL3, KLHL9, KMT2B, KMT2C, KMT2E, KMT5A, KNL1, KPNA1, KPNA2, KRAS, KRIT1, KRTAP5-10, KRTAP5-3, KYNU, L3MBTL2, LACTB, LAMA2, LAMP1, LAMTOR2, LANCL2, LAPTM4B, LAPTM5, LARS2, LASP1, LCP2, LDAF1, LDLR, LDLRAD2, LDLRAP1, LENG8, LETM2, LFNG, LGALS1, LGALS8, LGMN, LHPP, LILRA1, LILRA4, LILRB1, LILRB2, LILRB4, LILRB5, LIMD1, LIMK1, LIMS1, LIMS2, LIMS3, LITAF, LLGL2, LMNA, LMNB1, LMNB2, LMO4, LMTK3, LOC102724594, LPAR2, LPAR5, LPCAT1, LPGAT1, LPP, LPXN, LRCH3, LRFN3, LRIG1, LRP1, LRP10, LRP1B, LRP5, LRP8, LRPAP1, LRRC20, LRRC25, LRRC32, LRRC42, LRRC4C, LRRC56, LRRC73, LRRFIP1, LRRFIP2, LRRK1, LRRK2, LRSAM1, LRWD1, LSM1, LSM4, LSMEM1, LSP1, LSS, LTB4R, LTBP4, LTK, LUZP1, LY96, LYPLA2, LYRM4, LZTS3, M6PR, MACO1, MACROD2, MAF, MAGEF1, MAGT1, MALT1, MAN1B1, MAN1C1, MAN2A2, MAN2B2, MAN2C1, MAP1B, MAP1LC3A, MAP1LC3B, MAP1LC3B2, MAP2, MAP3K10, MAP3K12, MAP3K14, MAP3K20, MAP3K6, MAP3K8, MAP4, MAP4K1, MAP4K3, MAP6, MAP7D3, MAPK10, MAPK12, MAPK7, MAPK8IP1, MAPK8IP3, MAPK9, MAPKAPK3, MAPRE1, MAPRE3, MAPT, MARK1, MARK3, MAST2, MAST3, MAT2A, MATCAP1, MBD5, MBD6, MCF2, MCL1, MCM5, MCM6, MCOLN2, MCRS1, MCTP1, MCU, MDM2, MECP2, MED13L, MED27, MED29, MEF2A, MEF2D, MEGF8, MEIS2, METRNL, METTL24, MFAP5, MFSD11, MFSD6, MGAT3, MGLL, MIB2, MICAL1, MICU1, MICU2, MID1, MIDN, MIF4GD, MIOX, MIPEP, MKRN1, MLC1, MLKL, MLLT10, MLX, MMP23B, MNDA, MNS1, MNT, MOB1A, MOB3A, MON1B, MORC4, MORF4L1, MORN3, MOV10, MOXD1, MPC1, MPRIP, MPST, MPV17L2, MPZL1, MROH8, MRPS15, MRPS27, MS4A14, MS4A4E, MSANTD1, MSRB2, MT2A, MTA2, MTCL2, MTFR1L, MTHFD2, MTMR12, MTMR6, MTMR9, MTPN, MTSS1, MTSS2, MTURN, MUC4, MUC5B, MVD, MVP, MXD3, MXRA8, MYBPC3, MYEF2, MYLIP, MYLK4, MYO1F, MYO1G, MYO5A, MYO5C, MYO6, MYO9B, MYT1, N4BP2L2, NAA35, NAA40, NAA50, NAAA, NAB1, NAB2, NABP1, NACAD, NACC1, NACC2, NAMPT, NANS, NAP1L2, NAPA, NAPG, NAT14, NAXD, NBEAL2, NCAPG, NCAPH, NCAPH2, NCBP3, NCDN, NCF4, NCKAP5L, NCKIPSD, NCOA3, NCOA7, NCOR2, NCR3, NDEL1, NDFIP1, NDRG4, NDST1, NDUFAF3, NDUFB2, NDUFS5, NDUFS7, NDUFV1, NEB, NECAB3, NECAP1, NEDD4L, NEK1, NEK10, NEK3, NEK6, NELFB, NELL2, NENF, NET1, NETO2, NEU1, NEU4, NEXMIF, NFAT5, NFATC2, NFATC2IP, NFE2L1, NFIL3, NFX1, NHERF1, NIBAN1, NICOL1, NIN, NINJ2, NINL, NIPA2, NIPAL2, NIPSNAP3B, NKG7, NLRC5, NLRP3, NLRP4, NLRP9, NLRX1, NOD2, NOMO1, NOMO2, NOMO3, NOP58, NOS1AP, NOTCH1, NOTCH2, NOTCH4, NPEPL1, NPHP4, NPIPB13, NPIPB2, NPIPB3, NPIPB4, NPLOC4, NPTN, NQO2, NR1H2, NR4A2, NR4A3, NRBP1, NRCAM, NRDC, NRSN2, NSD2, NSF, NSMAF, NT5C3B, NTMT1, NTNG2, NUCB1, NUDT1, NUDT22, NUDT4, NUDT4B, NUDT5, NUGGC, NUMBL, NUP210, NUP93, NYAP2, ODAD1, ODC1, OGDH, OGFOD3, OPA3, OPRL1, OPTN, ORC1, OSBPL9, OTUD7B, OTULIN, OXER1, P2RX4, P2RX7, P3H4, PABPC4, PABPN1L, PACSIN2, PAF1, PAFAH1B1, PAFAH1B2, PAG1, PAK1, PANK1, PAQR8, PARP15, PBDC1, PBX4, PCBD1, PCBD2, PCBP4, PCCA, PCED1B, PCM1, PCSK6, PCSK7, PCYT1A, PCYT2, PDCD1, PDCD1LG2, PDE1B, PDE4A, PDGFA, PDHA1, PDIA3, PDIA6, PDLIM1, PDLIM7, PDPK1, PDZD11, PEA15, PEBP1, PEBP4, PEPD, PER1, PER2, PER3, PFDN2, PFKFB3, PFKL, PFN1, PGAM1, PGAP6, PGD, PGM1, PGPEP1, PGRMC2, PGS1, PHACTR2, PHETA2, PHEX, PHF19, PHF2, PHF6, PHF7, PHKB, PHLDB1, PHOSPHO1, PHTF2, PI4K2A, PIAS4, PICALM, PIEZO1, PIF1, PIGA, PIGB, PIGN, PIGT, PIGX, PIH1D1, PIK3R6, PIKFYVE, PIP4K2A, PIP5K1C, PIP5KL1, PISD, PITPNA, PITPNM1, PKM, PKN3, PLA2G15, PLA2G2F, PLAA, PLAAT3, PLCB2, PLCE1, PLCG2, PLCL1, PLD3, PLEK, PLEKHF1, PLEKHG2, PLEKHG7, PLEKHJ1, PLEKHM1, PLEKHM2, PLEKHO1, PLIN2, PLK3, PLOD3, PLP2, PLPP1, PLPP3, PLXNA3, PLXNB2, PLXNC1, PLXND1, PM20D2, PMVK, PNMA1, PNMA2, PNMA3, PNPLA6, POC1A, POF1B, POFUT4, POGK, POGZ, POLB, POLG, POLH, POLK, POLM, POLR1A, POLR1C, POLR2A, POLR2L, POLR3F, POMGNT1, POMP, POMT1, POTEF, POTEI, POTEJ, POU2F2, PPA2, PPARA, PPCDC, PPFIBP2, PPHLN1, PPIL2, PPIL6, PPM1A, PPM1E, PPM1L, PPM1M, PPM1N, PPME1, PPP1CA, PPP1CB, PPP1R12C, PPP1R16B, PPP1R3B, PPP1R3G, PPP1R9B, PPP2R2A, PPP2R3A, PPP2R5B, PPP2R5C, PPP3CC, PPP4C, PPP5C, PPP6R1, PRADC1, PRAG1, PRB1, PRB4, PRC1, PRDM1, PRDM16, PREX1, PRKACA, PRKAR2A, PRKCA, PRKCD, PRKCH, PRKD2, PRKD3, PRKX, PRMT2IP, PROB1, PROCA1, PROX1, PRPSAP2, PRR5-ARHGAP8, PRRC2A, PRRG4, PRSS21, PRX, PRXL2C, PSAP, PSD2, PSMB1, PSMB6, PSMB7, PSMD1, PSMD11, PSPC1, PSTK, PSTPIP2, PTCH2, PTGR3, PTGS1, PTK2, PTMS, PTP4A1, PTP4A2, PTP4A3, PTPN1, PTPN12, PTPN18, PTPN2, PTPN22, PTPN6, PTPN7, PTPRB, PTPRC, PTPRE, PTPRM, PTPRO, PTPRS, PTPRT, PTTG1, PTTG1IP, PXDNL, PXK, PYCARD, PYGB, PYHIN1, QPCT, QPCTL, QTGAL, QTMAN, R3HCC1L, RAB11FIP1, RAB11FIP3, RAB1A, RAB1B, RAB29, RAB31, RAB34, RAB35, RAB36, RAB37, RAB3A, RAB40C, RAB4A, RAB7A, RAB8B, RABAC1, RABEP2, RABGAP1L, RABGGTA, RABIF, RABL6, RAC1, RAC2, RAD17, RALGDS, RANBP2, RAP1A, RAP1B, RAP1GAP2, RAP2A, RAP2B, RAPGEF1, RAPGEF6, RAPGEFL1, RAPSN, RARG, RASA3, RASGEF1A, RASGEF1B, RASGRP1, RASSF1, RASSF2, RASSF4, RASSF5, RBBP5, RBL1, RBM14-RBM4, RBM15, RBM47, RBP5, RBPMS, RBPMS2, RCAN1, RCBTB2, RCC1L, RCE1, RCOR1, REC8, REEP3, REEP5, RELA, RELL2, RELT, RENBP, REPS2, RER1, RERE, RESF1, RETSAT, REV1, RFLNB, RFTN1, RFX2, RFX3, RGCC, RGS13, RGS2, RHBDF2, RHEB, RHOA, RHOBTB2, RHOC, RHOQ, RIC8A, RIC8B, RILPL1, RILPL2, RIN3, RIOK3, RIPK1, RIPOR3, RMDN3, RNF11, RNF115, RNF122, RNF138, RNF139, RNF144A, RNF149, RNF166, RNF168, RNF19A, RNF19B, RNF34, RNF8, RNH1, RNPEP, RNPEPL1, RO60, ROBO1, ROCK2, ROR2, RPA1, RPA2, RPN2, RPP25, RPRD1B, RPS6KA1, RPS6KA4, RPS6KA5, RPS6KC1, RPS6KL1, RRAGD, RRP12, RTKN, RTL8C, RTN3, RTN4, RTN4R, RTP5, RUBCN, RUMY1, RUMY2, RUMY3, RUMY4, RUNX2, RUNX3, RUSC1, RYR1, S100A10, S100A4, S100A6, S1PR5, SACK1D, SACS, SAMD3, SAMD4B, SAMSN1, SANBR, SAR1A, SAT1, SATB2, SBDS, SBK1, SBSPON, SCAF8, SCAMP2, SCAMP4, SCAMP5, SCCPDH, SCFD1, SCML4, SCN1B, SCN7A, SCPEP1, SCRN1, SCYL1, SDC3, SDCBP, SDF2, SDF2L1, SEC11C, SEC22C, SEC23B, SEC24C, SEC24D, SEC31B, SEC61A2, SEC61B, SELENOO, SELENOS, SELENOT, SELENOW, SEM1, SEMA4B, SEMA4D, SEMA6A, SEMA7A, SEPHS2, SERINC3, SERPINB1, SERPINB6, SERPINB8, SERPINB9, SERTAD1, SERTAD3, SESN2, SETBP1, SFT2D2, SFXN3, SGCA, SGCB, SGCG, SGPL1, SGPP1, SGSM2, SGTA, SGTB, SH2B3, SH2D2A, SH2D4A, SH3BGRL3, SH3BP1, SH3BP2, SH3BP5L, SH3D19, SH3GL1, SH3KBP1, SH3RF1, SH3TC1, SHC1, SHCBP1, SHE, SHISA8, SHKBP1, SHLD2, SHROOM1, SIDT2, SIGLEC10, SIGLEC5, SIGLEC6, SIGMAR1, SIK1, SIL1, SIPA1, SIRAL2, SIRPA, SIRT2, SIRT7, SKAP2, SLAMF1, SLAMF7, SLBP, SLC10A3, SLC11A1, SLC12A3, SLC12A8, SLC12A9, SLC15A3, SLC16A3, SLC1A5, SLC20A1, SLC22A15, SLC24A2, SLC24A4, SLC25A1, SLC25A13, SLC25A19, SLC25A23, SLC25A29, SLC25A34, SLC25A35, SLC25A39, SLC25A42, SLC25A44, SLC26A6, SLC27A3, SLC27A4, SLC29A1, SLC29A3, SLC29A4, SLC2A13, SLC2A4RG, SLC34A3, SLC35B2, SLC35D1, SLC35D2, SLC36A1, SLC36A4, SLC37A2, SLC38A1, SLC38A12, SLC38A9, SLC3A2, SLC45A4, SLC47A1, SLC5A6, SLC61A1, SLC66A1, SLC66A3, SLC67A2, SLC71A2, SLC7A5, SLC7A7, SLC9A5, SLC9A6, SLC9D1, SLCO4A1, SLCO4C1, SLF2, SLFN14, SLIT1, SLITRK5, SLX1B, SLX9, SMAP1, SMARCAL1, SMARCD1, SMC6, SMCHD1, SMCO4, SMIM29, SMOC2, SMPDL3A, SMS, SMYD4, SNAPC2, SNN, SNPH, SNTB1, SNTB2, SNU13, SNX14, SNX21, SNX24, SNX30, SNX4, SNX8, SNX9, SOCS4, SOWAHD, SOX5, SP4, SPACA9, SPAG1, SPAG4, SPAG7, SPAG9, SPATA1, SPATA2L, SPATA33, SPATS2, SPCS2, SPI1, SPINDOC, SPINT2, SPIRE1, SPNS2, SPON2, SPRED1, SPRN, SPRYD3, SPTAN1, SPTBN4, SPTBN5, SRA1, SRC, SREBF1, SREBF2, SRGAP1, SRGAP2, SRGAP2B, SRGAP2C, SRGN, SRI, SRP68, SRPK2, SRPK3, SRPRA, SRRM2, SRRT, SRSF4, SS18, SS18L1, SSBP3, SSBP4, SSH3, SSPN, ST3GAL5, ST6GALNAC2, ST6GALNAC4, ST6GALNAC6, ST7, ST8SIA4, STAC2, STAC3, STAMBPL1, STARD4, STAT3, STAT5B, STIL, STIMATE-MUSTN1, STK10, STK38L, STK39, STRAP, STRIP2, STRN4, STUM, STX11, STX12, STX18, STX1B, STX4, STX8, STXBP5, SUCLG1, SUDS3, SUGP2, SULF2, SULT1A4, SUMF1, SUN1, SUN2, SUOX, SUPT6H, SUSD5, SYAP1, SYCP2, SYK, SYNCRIP, SYNE3, SYNGR3, SYNJ1, SYNJ2, SYNPO, SYT1, SYT11, SYTL3, TACC1, TACR1, TAF10, TAF11, TAF13, TAF1B, TAF2, TAF5L, TAF6, TAGLN, TALDO1, TANGO2, TANGO6, TAOK3, TAS1R3, TATDN1, TAX1BP3, TBC1D10B, TBC1D12, TBC1D19, TBC1D2, TBC1D20, TBC1D22A, TBC1D22B, TBC1D25, TBC1D7, TBC1D8, TBC1D9, TBC1D9B, TBCB, TBCC, TBCD, TBK1, TBKBP1, TBX15, TBX19, TBX21, TBXAS1, TBXT, TCF25, TCF7L2, TCHP, TCIRG1, TCOF1, TCP11L1, TCTN3, TDRD10, TEC, TEDC1, TEF, TENT5A, TEP1, TERF1, TERF2, TERF2IP, TES, TESC, TESK1, TET2, TEX9, TFAP2E, TFDP1, TFEB, TFEC, TFR2, TFRC, TGFB1, TGFB1I1, TGFBI, TGFBR1, TGM2, TGOLN2, THEM4, THEMIS2, THRA, THSD1, THUMPD2, TIAM2, TIGAR, TIGD3, TIMMDC1, TLCD3A, TLE3, TLN1, TLR10, TM2D2, TM9SF2, TMC6, TMCO4, TMED4, TMED5, TMEM116, TMEM117, TMEM121, TMEM131, TMEM165, TMEM175, TMEM178A, TMEM178B, TMEM181, TMEM184B, TMEM214, TMEM218, TMEM250, TMEM255B, TMEM273, TMEM43, TMEM44, TMEM63C, TMEM64, TMEM65, TMEM70, TMEM86B, TMEM87A, TMEM9B, TMPRSS5, TMTC4, TMUB1, TNFRSF13B, TNFRSF19, TNFRSF1B, TNFSF9, TNIP2, TNRC18, TOLLIP, TOM1, TOR1B, TOR2A, TOR3A, TOR4A, TOX, TOX2, TP53I11, TP73, TPGS1, TPI1, TPM1, TPM3, TPM4, TPP1, TPTE2, TRABD, TRAF1, TRAM2, TRAPPC1, TRAPPC4, TRAPPC9, TREM1, TRERF1, TRIB1, TRIM2, TRIM26, TRIM36, TRIM38, TRIM39, TRIM41, TRIM45, TRIM8, TRIP12, TRPV2, TRPV3, TSBP1, TSC2, TSC22D4, TSEN54, TSHZ1, TSKS, TSLIG1, TSPAN14, TSPAN17, TSPAN3, TSPAN32, TSPOAP1, TSPYL2, TSTD2, TTC19, TTC21A, TTC28, TTC38, TTL, TTLL3, TTLL4, TTLL9, TTN, TTPAL, TTYH3, TUBA4A, TUBB2A, TUBB2B, TUBB4A, TUBB4B, TUBB6, TUBG2, TUBGCP5, TUFT1, TUT7, TWF2, TXLNA, TXLNB, TXN2, TXNDC11, TXNDC15, TXNL4A, TYK2, TYROBP, UAP1, UBALD1, UBAP1, UBASH3B, UBC, UBE2D4, UBE2E3, UBE2G1, UBE2K, UBE2N, UBE2Q2, UBE2QL1, UBE4A, UBQLN1, UBR4, UBR7, UBTF, UCKL1, UFSP2, UGCG, UGGT1, UGGT2, ULK3, UNC13D, UPB1, UPF2, UPF3B, UPK2, UPP1, UQCRH, URM1, USB1, USP11, USP13, USP24, USP31, USP35, USP36, USP37, USP4, USP46, USP48, USP5, UVRAG, UVSSA, VAMP3, VANGL1, VARS1, VASP, VAV1, VCP, VDAC1, VEZT, VGLL4, VIM, VMP1, VNN2, VOPP1, VPS11, VPS13B, VPS13D, VPS26A, VPS26C, VPS29, VPS35L, VPS37C, VPS45, VPS9D1, VTI1B, VWA7, WASF3, WASHC5, WDFY4, WDR1, WDR41, WDR45B, WDR62, WDR7, WDR76, WDR91, WEE1, WHR1, WIPI2, WNK1, WNT1, WNT10B, WNT16, WRAP73, WSB1, WSB2, XBP1, XKR8, XPO5, XPR1, XXYLT1, YARS1, YES1, YIF1A, YIF1B, YIPF1, YKT6, YPEL3, YTHDC2, YWHAH, ZAP70, ZBTB1, ZBTB17, ZBTB18, ZBTB20, ZBTB32, ZBTB38, ZBTB4, ZBTB43, ZBTB47, ZBTB7A, ZBTB7B, ZC3H12D, ZC3H7A, ZDHHC12, ZDHHC18, ZDHHC21, ZDHHC3, ZDHHC8, ZEB2, ZFAND3, ZFAND5, ZFAND6, ZFAT, ZFP30, ZFP36, ZFP90, ZFP92, ZFPM1, ZFYVE21, ZMAT3, ZMIZ1, ZMYND8, ZNF184, ZNF25, ZNF250, ZNF296, ZNF331, ZNF335, ZNF341, ZNF37A, ZNF449, ZNF483, ZNF513, ZNF529, ZNF540, ZNF565, ZNF570, ZNF594, ZNF682, ZNF683, ZNF69, ZNF703, ZNF710, ZNF771, ZNF804A, ZNRF2, ZPR1, ZSCAN22, ZSWIM8, ZYG11A, ZYX, ZZEF1
Column: Data_Sheet_1.XLSX-Data_file_S10-Unnamed_4
Caption: expression matrix of log2 expression values for pre-defined gene sets co-expressed in SLE datasets (**Supplementary Data File 1**)  Click here for additional data file

Genes (405): ABCA1, ABL1, ACSL3, ADAMTS6, ADRB2, AIDA, AKAP12, AKT3, ALDOC, AMIGO1, AMZ2, ANGEL1, APBB2, ARHGAP21, ARHGAP5, ARHGAP9, ARHGEF11, ARV1, ASAH2, ATG16L2, ATP13A3, B3GNT8, B4GALNT2, B4GALT3, BACH2, BBS9, BBX, BCL11A, BCL6, BFSP2, BNIP3, BRWD1, C19orf44, C8orf44-SGK3, CA2, CALCRL, CALHM6, CAMKK2, CAPRIN2, CASK, CCDC112, CCDC9, CCSAP, CD200, CD55, CD93, CDK19, CDK2, CDK6, CECR2, CENPS-CORT, CEP68, CEP89, CERS4, CHCHD10, CHD3, CIAPIN1, CLCF1, CNKSR3, CNN3, COL23A1, COMMD8, CPM, CR2, CRB3, CRIP3, CRY2, CSAD, CSHL1, CSRP2, CXCR5, CYP27A1, DCBLD1, DCK, DCLK2, DCUN1D1, DDB2, DDIT4, DEDD2, DENND2D, DENND6B, DGKA, DHCR24, DIP2C, DMAC2, DMWD, DNAH8, DNMT3B, DPP4, DPY19L3, DTD1, DUSP4, DUSP6, DUSP7, EBF1, EEIG1, EGR3, EID1, EIF2AK2, EIF2S1, EIF4E3, EMID1, ENTPD5, ENTREP3, EPCAM, ERRFI1, ETFRF1, ETS1, EXTL1, FAM241A, FAM78A, FARP1, FBXW10, FCER2, FCGRT, FCHSD2, FCRL1, FDFT1, FDPS, FLI1, FNTB, FRAT1, FRMD6, GAD1, GADD45G, GCH1, GLCCI1, GMEB1, GPC2, GPD1L, GPD2, GPR137C, GPR146, GPR171, GPR174, GRB7, GRM5, GSN, H2BC11, H3-3A, HDAC7, HECA, HELZ2, HIP1R, HMGCR, HMGCS1, HOPX, ICOSLG, ID3, IFI16, IFNAR2, IL12A, IL4R, IMPDH1, INAFM2, ITIH5, ITPR3, ITPRIP, JAK2, KALRN, KCNG1, KCNJ1, KLHL22, KLHL24, KMO, KRABD3, KRTCAP3, LARP4, LATS2, LDLR, LEF1, LFNG, LIMD2, LPAR6, LRATD2, LRRC56, LRRK2, LSM6, LSS, LTB, MACROD1, MAF, MAFK, MAGI3, MAP4K2, MAPK11, MCOLN3, MILR1, MITD1, MPHOSPH9, MPLKIP, MPRIP, MSRB2, MST1, MTHFD2L, MYL4, MYO1C, MYOF, NABP1, NANOS1, NEDD9, NEK8, NEU1, NEURL3, NIP7, NLE1, NLRC3, NRARP, NUDT8, NUP160, OAS1, OAS2, OASL, OTUB2, OVGP1, PACC1, PACSIN1, PAIP2B, PARP16, PARP8, PCBP3, PCGF6, PDE2A, PDK1, PECAM1, PER1, PGAP1, PGLYRP2, PGM2L1, PIK3IP1, PIP5K1B, PITPNM1, PKIB, PLCB2, PLEKHG2, PLEKHM1, PMEL, POLD1, PPARGC1A, PPARGC1B, PPIH, PPM1E, PPP5C, PRDM2, PREP, PRKD2, PRSS12, PRSS16, PSMD9, PTEN, PTK2B, PTP4A3, PXDC1, PXK, QSER1, RAB3IP, RAI1, RAPGEF4, RASA2, RASA4, RASAL3, RASGRP2, RBBP9, RBM38, REL, RETREG1, RFC1, RFLNB, RGL1, RGL2, RHBDF2, RIF1, RIPK3, RNF122, RNF144A, RNF41, RP9, RPH3AL, RPS20, RTP4, RYR2, SAMSN1, SATB1, SCARB1, SEC16B, SELL, SENP1, SEPTIN6, SERP2, SERPINB1, SERPINB7, SESN1, SFMBT1, SFN, SFSWAP, SGMS1, SH2D2A, SH3GL1, SHCBP1L, SIDT1, SIPA1, SIT1, SLAMF1, SLC12A7, SLC16A6, SLC16A7, SLC17A9, SLC30A4, SLC31A1, SLC37A1, SLC45A4, SLC4A11, SLCO4A1, SMAD1, SMAGP, SMCHD1, SNX9, SOX4, SPACA1, SPATA6, SPINT2, SPNS2, SPNS3, SQLE, SRMS, SSBP2, ST14, STAMBPL1, STAP1, STAT4, STK11IP, SUFU, SYNE2, SYS1, TAF4B, TAMALIN, TASP1, TBXA2R, TCEA3, TERB1, TES, TESK2, TFAM, TFDP2, TFRC, TGIF1, THNSL1, TIFA, TLE1, TMED5, TMEM108, TMEM238, TMEM255A, TMEM64, TMEM86B, TNIK, TP53I11, TPM1, TRAF4, TRAF6, TRAPPC14, TRAPPC5, TREML2, TRIM33, TRIM36, TRIM59, TRIM6-TRIM34, TRMO, TRMT1, TRMT61A, TSPAN2, TSPAN6, TTC28, TTYH3, TUFT1, TUSC1, TXNDC16, UBA6, UBE2T, UBE3D, UBTD2, USP18, USP53, USP7, UTP25, VAMP1, VANGL2, VAV3, VOPP1, VPREB3, WWC2, ZBTB10, ZDHHC14, ZDHHC17, ZDHHC18, ZFP2, ZFP28, ZNF282, ZNF318, ZNF354C, ZNF608, ZNF652, ZNF821, ZSCAN20, ZYG11B
Column: Data_Sheet_1.XLSX-Data_file_S10-Unnamed_11
Caption: expression matrix of log2 expression values for pre-defined gene sets co-expressed in SLE datasets (**Supplementary Data File 1**)  Click here for additional data file

Paper: PMC8017342 (part 2 of 3)
